Paper: PMC7846747
Source: Rummagene, which extracts columns of genes from supplementary tables. Genes are given as human symbols even where the study used another organism, and not in the table's order.

Column: 41467_2020_20632_MOESM11_ESM.xlsx-Figure_2b-c-Unnamed_0
Genes (10): GLIS3 GAPDH NEUROD1 PAX6 NKX2-2 HNF1A MAFA MAFB PDX1 NKX6-1

Column: 41467_2020_20632_MOESM11_ESM.xlsx-Figure_8j-Unnamed_2
Genes (40): PAK3 SEC11A PAX6 NEUROD1 PDX1 FOXO1 AKT3 CHGA GCK ISL1 ELP4 NKX2-2 NKX6-1 SRPRB DPP4 PCSK1 VDR GCG INS STXBP1 DCX FOXA2 NEUROG3 PAX4 MAFB G6PC2 SYT13 SPCS1 SLC2A2 PCSK2 SCGN LMO2 SRP9 INSM1 HNF1A IAPP SST PKLR ABCC8 SRP14

Column: 41467_2020_20632_MOESM11_ESM.xlsx-Figure_8k-Unnamed_1
Genes (119): ADPGK G6PD GPI GOT2 PFKFB1 CREM CACNA1A G6PC1 BPGM G6PC3 TKTL1 PGAM1 ENO2 BRAT1 SERPINA12 GPD2 PCK1 PGK1 H6PD MAPK14 HK3 FBP2 LEP GAPDHS SLC37A4 ALDH5A1 AIMP1 GNPDA1 NISCH PFKP TNF MDH2 PGAM4 RBP4 PPARGC1A ENO3 G6PC2 IGFBP5 PDK2 PER2 ATF3 BAD AKT1 FBP1 SLC25A13 SLC25A12 INS GDPGP1 USF1 NPY1R HECTD4 DLAT PKM PC INPPL1 SORD SLC25A1 GCK ATF4 PGM2L1 PFKM PDX1 GAPDH PCK2 DCXR APOD HK1 GALM PDHA1 LRP5 TFAP2B OAS1 ALDOC OMA1 GPD1 ENO1 PDHA2 GOT1 CPT1A AKT2 GNPDA2 PGM2 MDH1 SLC25A11 TPI1 PDK3 GAA FABP5 IGF2 PFKFB2 SDS SERP1 ALDOA KCNJ11 CRY1 SLC25A10 PPARD PFKFB3 BRS3 PKLR PIK3CA PRKAA1 GHRL CRTC2 WDTC1 ONECUT1 IRS2 PDK1 PDK4 PGAM2 AKR1A1 PGM5 ADIPOQ PFKL PFKFB4 HK2 PGM1 PDHB ALDOB

Column: 41467_2020_20632_MOESM11_ESM.xlsx-Figure_8k-Unnamed_5
Genes (1035): NAGPA UGCG KHK SDC1 ATP5F1D HPSE2 SULT2A1 PDE11A GALNT15 PARP4 HS3ST1 FGF2 DNMT3B GLB1 SERP2 NUDT18 ATP6V1B2 XYLT2 GALNT17 ST3GAL3 ATP6V0A4 APIP COX8C UQCRHL NDUFA3 TYMP DHODH HYAL2 GAPDH HS3ST3A1 CELA1 NME4 CHST5 ARSI ALG6 B4GALT5 ADCY9 GUCY1A2 SLC35H1 DCK COL2A1 DDOST ADCY2 UBE2G2 ITIH2 SERINC1 NPL ENO1 LCTL HK1 TEFM GALNT8 HYAL1 ARSB CMPK2 SMUG1 MUTYH SIRT2 FUCA2 POMK GCNT7 GALNT10 ENTPD4 SORD PARP2 ALDOA RXYLT1 SULF1 EDEM3 A4GNT G6PC3 HS2ST1 DPY19L3 SULT1C2 ENPP4 ADCY4 ADCY10 B4GALNT2 LCT SLC26A2 PORCN MGAT4C TUSC3 BGN UPP2 GALNT1 EDEM2 POMGNT1 NDUFC2 MAT2A NDUFA7 PGAM4 DCAKD SERINC3 PPARD PRPS1 NDUFB5 DERL3 PLA2G4D SDC4 PLA2G2A NDST3 GUCY1B1 GUCY2F BMP2 SLC35D2 AKR1C3 MUC15 PLA2G12A UGDH PPAT ART3 EXTL2 MUC7 AMPD1 NDUFB1 COA6 EGFLAM AKR1B10 ADPGK ADA2 UBE2J1 TRAK2 NADK PAPSS2 PGM2 UQCR11 ASAH1 LYG2 ADCY5 STOML2 CYC1 UQCRB PGAP2 HS3ST4 AMDHD2 LPCAT3 GNPDA1 GALNT16 B3GNT4 CLN3 ADCY6 POGLUT2 IL15 COG3 PAPSS1 PYGL NME7 VPS9D1 HMMR HS6ST1 MTHFR PLA2G1B PIGX ADAMTS7 MRI1 MAGI3 GK B3GNT7 GALNT4 NDUFV3 PSAP GLTP PDCL AKR1C2 KCNE1 PLA2G4B HPRT1 ABCC5 XYLT1 FUT9 NAGK SLC27A1 ST6GALNAC5 NUS1 DLG3 PIGT COX10 POMT1 CWH43 UMPS MUC5B DHFR2 GCK DAG1 UCN2 PIGH ST8SIA2 CPTP ENPP7 B3GAT3 PANK4 PDE2A HINT1 ST6GALNAC3 AK4 RPIA ATP5PO PDE7B PIGW BPNT1 ABO POMGNT2 ALG8 CNMD PPCS PLA2G2D ENO4 OGDHL GALK1 DLD MUC21 IMPDH1 PDC ATP5MC3 ALDOC B3GNT2 PKLR NT5C1A SULF2 ATP5MF NT5E PFAS CANT1 GFPT2 PARP16 GPC2 GUCY2D PDCL2 PIGZ GAL3ST1 ST6GALNAC6 ADAMTSL4 CD44 PDE5A UCK2 PLA2G2F CHPF2 NANP ADORA2A DPAGT1 FIGNL1 NDUFA8 SMPD4 CTNS COX7C GAPDHS AHCYL1 FUT2 AICDA ART5 DTYMK FMOD NGLY1 FOXL1 COX5B NME5 FKTN PANK1 SULT1A2 B3GALT6 GALNT11 G6PC2 CTSA SPOCK2 DHDDS SDF2L1 ST3GAL6 CAD PAICS ST3GAL4 SULT1A1 SDHC PNLIPRP2 TALDO1 PIM1 COX6B1 GART NDUFA13 ARSA PLSCR1 NPPB PIGC NT5M OSTC CHPF B3GNT9 ARSH SHMT1 AGRN DPM2 DCXR FUT6 GMPR2 NDUFA11 SLC25A13 MGAT5 SERP1 SDC3 MOCOS BPGM SLC35B3 NPPA GALC NME1 CARD11 EXTL3 EXT2 PLAUR ART1 DNMT3A MUC5AC ARSL ITPA TRAK1 PDE4C ATP6V0A1 NDUFC2-KCTD14 PLA2G4F CLN6 PDE4D TK1 LMAN1 ALDH1A1 PDE10A ART4 GPC6 CHST8 HSPA1A MYH3 UCKL1 ACAN GFUS PARP1 BAD GALNS SRD5A3 C1GALT1 MPDU1 TNKS CSGALNACT1 OCLN GLA SUMF1 ALG5 HS3ST5 NUDT7 RPN2 DCN NDUFA9 KL UGT8 LYVE1 AKT1 CHI3L2 ATP5PF TIGAR GCNT3 CHCHD10 APOBEC3C MUC3A HS3ST2 GALNT7 NPC1 B3GLCT ALG13 ACACA STT3A SAMHD1 FUT1 ATP2B2 CYTL1 AK1 MUC16 PLAAT3 GNS MPP2 EOGT UPB1 PDE4A SLC2A4 BCAN ENTPD5 PGLYRP4 DOLK SIRT6 MBD4 OAS2 PLA2G5 DUT GCNT4 SMPD2 EXT1 SLC34A1 ADAMTS12 SDF2 HS3ST3B1 HS6ST2 B4GALT4 CYCS HSPA1B STT3B PRKAG2 PIGL MGAT1 FUT4 ATP6V1A PGLYRP3 PDGFRB LMF1 MGAT5B NPPC G6PC1 ST3GAL2 OMD GALNT6 NUDT16 C1GALT1C1 HAS2 COG7 LYG1 LIPC RRM2B PDE4B PDE7A B3GALT1 ADCY7 ITIH1 CTPS2 DPM3 MCEE TNKS2 TCIRG1 MUC2 SULT4A1 B4GALT2 ITIH4 AGER COASY UAP1 NPR1 NDUFB2 CASK ACACB PIGY CHST7 MUC3B TNIP1 MPI MUC19 UQCR10 PARP3 GUK1 PRELP PANK3 ENO3 PARP10 MECP2 GALNT14 MAN1B1 ATP6V1B1 NDST2 PMM2 FUT8 ASGR2 B3GALNT2 MPP3 MUC1 ALG10 HK3 PIGU DSE MBOAT1 PDE1B GMPS SIRT5 MUC4 GM2A GCNT2 PGLS HAS3 MCFD2 FUT7 LCMT2 APOBEC3A CDA OGN MOCS1 BMPR1B UAP1L1 ATP5F1C DNPH1 MUC6 NDUFS5 DLG1 NEU2 OLA1 LRP2 GALNT9 AKR1C4 TKT ITIH6 ADSS1 HYAL3 MCCC2 PSAPL1 CMPK1 NDUFB4 SLC35B2 ALG14 ATP5MC1 LARGE1 AKR7A2 GPC4 B3GAT2 PFKM ABHD14B TET1 UPRT MUCL1 IGF1 RRM2 MACROD2 GBA2 AMPD3 PIGA ADCY8 PIGM NCAN SIRT1 ALG10B MOCS2 ALG3 CHST15 COX5A NUDT9 PTDSS2 RPN1 TET3 DOLPP1 ADCY3 QTRT2 MPP1 CREM LDHA HIF1A AK3 UCK1 HMGCR COX6A1 STS HEXB B3GALNT1 PIGF UQCRFS1 PANK2 AKR1A1 GPLD1 MTAP UQCRC1 TDG DPM1 NDUFB3 MSH2 TGDS SURF1 UGGT1 AKR1C1 HSPA8 MAPDA CACNB4 MGAT3 HTR2B MPPE1 DPYS PTDSS1 SULT2B1 MGAT4B PFKP KERA PIGQ NDUFB8 PDE6A B3GALT4 NME6 PPCDC CHST13 AMPD2 MAN1A2 VCAN GLCE COXFA4 FBXO6 TET2 OGA OARD1 MACROD1 VCP NANS PGLYRP2 GALNT18 POGLUT3 PUDP BHMT BMPR2 GPD1 PFKFB3 PIGS TXNDC9 AHCY ADSL NUDT15 SYVN1 GNMT CHST11 NT5C GUCY2C VEGFB COL11A1 POFUT2 NT5C2 MOGS PGK1 NME9 PGM3 PTHLH NME8 ATP5MG NDUFA10 ATP5PB GPD1L AQP1 NDUFS8 PGM1 PFKFB2 MUC13 TBPL1 AK9 B3GALT2 NEU1 GALNT3 ST6GAL1 NDUFS7 RORA DHTKD1 GXYLT1 B4GALT1 COX8A CSPG4 ARSD CMAS NDUFB7 DPYD CHIT1 OGT GUCY1A1 CHST4 NDUFAF1 PRPS2 SULT1A3 GMDS FOXC1 BHMT2 FKRP ATP5F1E ALG2 TK2 RNASEH2B ADCYAP1 ST3GAL5 PFKFB4 B3GNT5 NUDT1 CHST1 GAMT TJP2 UGGT2 SULT1B1 ARSJ GFPT1 B3GALT5 UPP1 NDUFB9 HS3ST6 GLYCTK GNPNAT1 NEIL2 PTGDR PGAM1 PXYLP1 CHST2 C20orf173 CHIA DNMT1 PIGN HS6ST3 RAMP2 ARF4 NDUFB10 B3GNT3 SULT1E1 MVD CHST9 COX7B HDDC3 KIT RPE MAT2B FBP1 DCTD B4GALT7 CHST12 ACOT7 NDUFV2 NTHL1 MAN2A1 GPC5 NIPSNAP2 DLG2 UQCRC2 AHCYL2 FUCA1 QTRT1 SULT1C4 HEXA DAD1 GPD2 GALNTL5 COX15 UGP2 SERINC5 ERP44 GNPDA2 TMEM115 SLC25A25 HSPG2 ATP5PD CRYL1 COX4I1 SLC66A3 GBGT1 GPC1 ITGB8 PLA1A B3GAT1 NPR2 PGAM2 DERA ITIH5 ADAMTSL1 HPSE PDE9A MGAT4A TYMS NEIL1 ST8SIA4 DMAC2L ALDH5A1 GALNT12 PDE6B GOLGA2 GALNT13 ICMT AK5 NDUFA6 NDST4 ADAMTS9 PRKCSH ATP5ME SPON1 LDHC POFUT1 GNPTAB MPG MUC20 ST8SIA3 CTPS1 NT5C3A FBXO2 TPI1 TYW5 NPR3 GALNT2 PSEN1 NDUFA12 UNG ATIC DSEL MKI67 ADCY1 PEMT IMPDH2 GALT UQCC3 B4GALT3 MYH8 MAN2A2 NFS1 TIPARP COX4I2 ALG9 OGG1 SPOCK3 NDUFC1 ST3GAL1 PLA2G2E SHPK HGSNAT CHI3L1 ARSF ALG12 CHST3 LPCAT4 FUT5 ATP5MGL ST8SIA1 UST GXYLT2 H6PD PIGG GAL3ST3 LARGE2 ITIH3 OVGP1 GALNT5 GBA3 CHST6 APOBEC1 ANGPT1 NDUFB11 DPY19L1 VANGL2 CHSY3 PMM1 DGUOK KLB NDUFS2 RHOQ PFKFB1 SGSH APOBEC3H APOBEC3G GPHN PGLYRP1 ABHD10 MAT1A UXS1 NME2 AMD1 PLA2G4A SERINC2 HGF PCSK6 GAL3ST2 GCNT1 TH MAN1C1 PIGP NEU3 POMT2 BPNT2 GPI TKFC EDEM1 SPACA3 CROT PIGV ST8SIA5 CFP ALDOB RRM1 NDUFS6 ATP1A2 ST6GALNAC1 DPY19L2 OGDH MTRR POFUT3 GNE PIGO GORASP1 NDNF SLC35D1 HTR2C ADK TGFB1 ST8SIA6 CRPPA PGD CBR4 ADAMTS5 BAX RENBP A4GALT NDUFS1 PDCL3 SMPD3 ADAMTS13 CCDC126 EXTL1 SLC9A1 ACP3 MUC12 PKM IDS NDUFV1 THBS1 NDUFAB1 UQCRQ GALNTL6 AKR1B1 APRT FXN MYH6 NDUFS3 LRRK2 PDE3A APOBEC2 NAGA SMPD1 DPY19L4 MGAT2 POFUT4 G6PD PGAP1 PRTFDC1 RFK MAGT1 GOLPH3 ADM GPAT2 DLG4 ARSG GUCA2B ATP7A TAAR1 SIRT3 AK2 ACP6 STAB2 NDUFB6 COX7A2L ST6GALNAC4 IDUA LUM MAN1A1 NME3 HAS1 ST6GAL2 ENPP1 NEU4 NDUFA5 MUC17 GBA1 COX6C PRPS1L1 PNP CHID1 FN3K B4GALNT1 B3GNT6 SDC2 HK2 ERH MYH7 MLYCD USF3 ENO2 NAGLU POGLUT1 NDUFS4 SDHAF2 SLC26A1 GPC3 CHST14 PGAP3 CSPG5 XYLB CTBS ARSK CEMIP NDUFA1 PDE3B TMEM165 GAL3ST4 NUDT14 PLA2G10 CERK SIRT4 PTH SNCA ATP5MC2 PFKL ATP5F1B CHSY1 PIGB B4GALT6 MOCS3 PHLDA1 ATP1B1 CALCRL UQCRH GGTA1 CSGALNACT2 NDST1 PIGK PDE8A FUT3 ALG1 GUSB ATP6V0A2 HYAL4 COQ9 GNPTG ABHD12 NDUFA2 PGK2 ADSS2 GMPPB B3GNT8 APOBEC3F PMPCB GPAA1 ALG1L2 HKDC1 ATP5F1A ST6GALNAC2 SLC35A3 IL1B GNAI3 ADA PLA2G4E PDE8B MYH4 GK2
